Gene lists read by software from the paper's tables and supplementary files (Rummagene). Names were converted to human gene symbols, whatever the organism studied; row order is not kept.

Genes (9): CEACAM8, FUT4, CD14, CD8A, CD33, NCAM1, B3GAT1, CD19, CD4
Column: 41598_2021_88829_MOESM1_ESM.docx-0-Antibody
Caption: obtained from BD Biosciences (San Jose, CA). Antibody clones are indicated in Supplementary table **S1**  Supplementary Information

Genes (11): IL10, CXCL1, MMP9, IL15, TNF, CCL2, CCL5, IL2, IL6, IL7, TNFSF13B
Column: 41598_2021_Article_88829.nxml--Unnamed_0
Caption: activation or hematopoiesis were assessed in plasma before, during and following ranitidine treatment (Table **2**)  Effects of ranitidine treatment on plasma soluble mediator levelsBAFFCCL2CCL5CXCL1G-CSFIFNγIL-1βIL-1RIL-2IL-6IL-7IL-8IL-10IL-15M-CSFMMP9TNFVEGF-A

Paper: PMC8087813
